Paper: PMC2939328
Gene lists read by software from the paper's tables and supplementary files (Rummagene). Names were converted to human gene symbols, whatever the organism studied; row order is not kept.

Column: 439_2010_865_MOESM1_ESM.xls-HYS_AZFc-Abb
Caption: Supplemental Data 1. Excel worksheet containing the processed and normalized microarray data for all samples analyzed in this paper. Additionally, the statistical analysis and filtering of genes having ‘deletion effects’ or ‘germ cell effects’ sorted by p-values are included. A detailed description of the different sheets within the file are found under ‘Description’. (XLS 32.1 mb)
Genes (205): AASDHPPT ABCB10 ACACB ACP5 ADAM11 ADAM2 ADCY1 ADD2 ADGRV1 ADNP ADRB2 AGFG1 AGO4 ANTXR2 ARL14 ASCL1 ATAD5 ATG2B ATP1A1 BARD1 BRPF3 C3 CA12 CACYBP CALB2 CAPN15 CCNT1 CCT8L2 CD180 CD59 CD5L CD70 CEP55 CHI3L2 CHRM1 CHRNA7 CLCA2 CLDN9 CLGN CNTNAP2 COG6 COX7A2L CPS1 CRK CRLF1 CRNN CRYBB3 CTSE DAZ2 DDAH1 DHX33 DHX35 DLGAP4 DMBT1 DOK3 DRG2 DSC1 DUSP6 EGFR EIF2S3 EIF4E ELL ERBB4 EVI2A EWSR1 EXO5 F2RL2 FABP5 FBN2 FGF14 FHL3 FKBP10 FNDC3B GABRA2 GALNT9 GDF9 GDI1 GFRA1 GJB6 GLB1L GNA11 GNB4 GP2 GPR174 GRHL1 H3C6 H4C13 HACE1 HCFC1 HDAC3 HECW2 HOXA10 HR HSF1 IFT88 IL1RAP INPP5A INPP5D INTS10 IPCEF1 ISLR ITSN1 KCNE4 KDM3B KRT23 LGR4 LSR MARCKS MB MBNL2 MNT MRTFB MS4A7 MTPAP MYBPH MYO15B MYO9B NBEA NEK7 NIPAL3 NME8 NRP1 NSG2 NUP43 NUP50 OCLN ODAD2 PALM2AKAP2 PDCD1LG2 PDHA2 PDZRN3 PEX5L PIR PKD2 PLA2G2A PLEK2 PML PNLIPRP3 PNMA6A PNN POP4 PPM1D PRG4 PROCR PROK2 PRR11 PRRT3 PSPH PTGR1 PTK6 PXDN RASGEF1B RBM4 RFX4 RGL3 RIPOR2 RNF125 RPL27A SEPHS1 SET SETD3 SLC17A6 SLC1A4 SLC22A13 SLC22A6 SLC23A2 SLC27A6 SLC2A11 SLC2A2 SLC4A7 SMARCA4 SNRPN SPTLC2 SSTR2 SUCNR1 SULT1B1 SUPV3L1 SYN1 SYNM SZRD1 TAF1A TAF4 TAS2R1 TCP10L TERT TFDP2 TNNI1 TOR1AIP2 TRIM54 TRPM1 TSGA10 TSPAN32 TSSK2 TTC28 TTLL1 TUBE1 UGT1A6 USP27X VEGFD VTN WDSUB1 WNT7A ZFYVE28 ZNF175 ZNF750

Column: 439_2010_865_MOESM1_ESM.xls-MA_AZFc-Abb
Genes (464): ACTL6A ACTR5 ACVR2B ADCY1 ADD3 ADGRV1 ADPRHL1 AEBP1 AGER AHI1 AICDA AIFM3 ALOX5AP ALPP ANGPTL6 ANKRD2 ANKRD27 ANKRD30A ANKRD7 AP1M1 APOE ARHGAP11A ARHGAP30 ARHGEF16 ARHGEF26 ART3 ASAP1 ASB1 ASCC3 ASRGL1 ATE1 ATG4D ATL3 ATMIN ATP2B4 ATP6V1C2 B9D1 BAG4 BAG6 BARX1 BDKRB1 BIRC5 BPTF BRAT1 BTG4 BTRC C20orf141 C7 C8G C9orf40 CACNB3 CATSPERG CBFB CCDC144A CCDC43 CCDC93 CCNG1 CCT3 CD14 CD302 CDC20 CDC42 CDC42BPB CDC7 CEACAM5 CEBPG CELF1 CENPE CENPK CENPM CENPU CEP43 CEP55 CEP78 CEP85 CFAP91 CGGBP1 CHN1 CHRAC1 CHURC1 CIAPIN1 CKAP2 CKS2 CLBA1 CLDN10 CLIP4 CNTNAP2 COBL COL14A1 COL27A1 COL6A3 COPG2 COPZ2 CTRB1 CYP19A1 DAZ2 DDX4 DDX43 DEPDC1B DGKD DHFR DISC1 DNAJB11 DTL DTNB DUSP5 DYNC2I2 EAF1 EIF3K ELAVL2 EML4 EMSY EMX1 ENTREP3 EPAS1 ERVH48-1 EXOC2 EXOSC9 EYA4 FADS2 FANCA FANCD2 FANCE FAXDC2 FCER1G FGF12 FKBP6 FOLR2 FOXF1 FRA10AC1 FSD1 FUS FXYD6 GALR1 GAPDHS GART GBX1 GDF9 GFER GJC1 GLE1 GMNN GNMT GOLGA1 GPR101 GPR35 GRHL1 GRIN3A GRIPAP1 GRK4 GTF2IRD1 GTSF1 HACD3 HAO2 HAUS5 HEG1 HEXA HLA-DRA HNMT HOOK1 HSD17B12 HSD3B2 HSF5 HSPA14 HSPA2 HTR7 HYCC1 HYLS1 IFI27L1 IFNB1 IFT172 IFT81 IFT88 IGF1 IGSF1 IL1RAPL1 IL23A IL27RA IMMP1L ING3 ING5 INTS8 IPO4 IQCH IRAG1 ISL1 ITFG2 IVD JDP2 JPH3 KBTBD4 KCMF1 KCNF1 KCNH6 KCNJ16 KCTD17 KDM2A KDM4B KEL KHDRBS3 KIF20B KIF24 KIF26A KIF27 KIF2A KIF2C KLF5 KLHL14 KLRC3 KNL1 KRR1 KRT18 LAG3 LAMA4 LAMA5 LAX1 LDHC LEF1 LETM1 LIAS LRRC27 LRRC49 LSM4 LZIC LZTFL1 MAGEA1 MALT1 MANBA MAP6 MAU2 MC1R MCM7 MCU MESP1 MGME1 MIDN MND1 MORC1 MOV10L1 MRC1 MRGBP MSMB MTCH2 MTFR2 MTX2 MYL4 MYO15A NAA35 NCAPG2 NDC1 NDE1 NEDD4L NEK2 NFATC1 NFS1 NLRP1 NLRP4 NMU NOC4L NOVA1 NPHP1 NPHP4 NR1H3 NRIP3 NRP2 NT5C3B NUDCD3 NUDT1 NUDT3 NUF2 NUP58 NUP62 OGFOD2 OGN OMD OTULIN OXT PACSIN1 PAFAH1B3 PARD6G PARPBP PCBP3 PCDHB16 PCNA PCSK4 PDGFRA PDPK1 PFKL PHC3 PHF7 PHKG2 PHLPP2 PICALM PIGO PIK3CD PITPNA PIWIL2 PKD2 PLA2G15 PLAGL1 PLCXD2 PLEKHG4 PLIN1 PLK2 PLP1 PLPPR5 PMAIP1 PODN POFUT2 POLA2 POLD3 POLG2 POLRMT POMT1 PPM1G PPP1R35 PRC1 PRKAR1A PRRT3 PRSS21 PSMA8 PSMC3IP PTBP1 PTN PTPN5 PTPRD PVALB PYCR1 RAB14 RAB3IP RAB6B RACGAP1 RAD51 RAD54L RALGAPA1 RALGPS1 RANGRF RBMXL2 RCOR1 RCOR3 REG3G RFC4 RFESD RFPL2 RFWD3 RIBC2 RIN3 ROPN1 RPGRIP1 RSBN1 RTL6 RTN4IP1 SAFB2 SBNO1 SCAPER SEC61A2 SENP3 SETX SFPQ SFTPB SFTPC SGO2 SH2D3A SH2D4A SH3BGRL SHCBP1 SIX1 SKAP1 SLAMF8 SLC12A6 SLC27A5 SLC4A8 SLC7A7 SLF1 SMARCA4 SMC2 SNX14 SPC25 SPEF1 SPO11 SPOCK1 SPOPL SRGAP1 SSH2 STEAP4 STK17B STK31 STRBP SUGP2 SUZ12 SYCP1 SYCP2 SYNGR4 SYNPO2L SYT3 TAF1A TAS2R4 TBC1D32 TCF3 TCF7 TCFL5 TEDC2 TESMIN TEX14 THOC1 THRSP TLN1 TLR7 TM4SF19 TMEFF1 TMEM107 TMEM266 TMEM54 TMEM63A TOE1 TP53TG3 TPGS2 TPP1 TPP2 TRA2A TRAIP TRIM39 TRIM6 TRMT1L TSGA10 TSNAXIP1 TTC14 TTC27 TTK TTLL2 TXNRD3 TYMS UBIAD1 UBN1 UBR5 UGGT1 URI1 USP2 USP33 UTS2R VRK1 WDR76 WEE1 YBX2 YIPF2 ZBTB7A ZC3H7B ZC4H2 ZCCHC14 ZDHHC13 ZFR2 ZNF157 ZNF17 ZNF18 ZNF276 ZNF281 ZNF318 ZNF333 ZNF415 ZNF544 ZNF624 ZNF8 ZNRF2 ZSCAN12

Column: 439_2010_865_MOESM1_ESM.xls-SCO_AZFc-Abb
Genes (22): ABCB9 APBB3 CARMIL1 CSAG2 CTNS FAM117B JUN MARCO MSRB3 MYO9B PDCD6IP RNF126 SERPINF2 SLC39A11 SUPT6H SUSD1 TMUB2 TSC22D4 UBQLN1 ZNF155 ZNF222 ZNF880

Column: 439_2010_865_MOESM1_ESM.xls-SCO_AZFbc-Abb
Genes (17): BDKRB1 CORO2A CPEB4 EIF1AY FGF14 HCN2 KCNN3 KDM5D MND1 NLGN4Y NPR3 PCDHA6 RRBP1 SETMAR SPRY2 TFEC ZC3HC1

Column: 439_2010_865_MOESM1_ESM.xls-Germ_cell_genes-Abb
Genes (2150): AAAS ABCC1 ABCC2 ABCC5 ABCF1 ABHD12 ABHD4 ABHD5 ABHD6 ABT1 ABTB1 ACAA2 ACACB ACADS ACBD5 ACD ACHE ACO2 ACOT13 ACOT2 ACOT7 ACOT9 ACR ACRBP ACRV1 ACSS1 ACTL6A ACTL7A ACTL7B ACTR1A ACTR3B ACTR5 ACTRT3 ACVR1 ACVR2B ADAM18 ADAM2 ADAM21 ADAM32 ADAMTS1 ADAMTS13 ADARB1 ADCY1 ADCY10 ADGRA2 ADGRB3 ADGRV1 ADORA3 ADPRS AEBP2 AFG3L2 AGAP1 AGAP3 AGER AGGF1 AGTPBP1 AGTRAP AHCTF1 AHI1 AHNAK AHR AHSG AIMP2 AKAP1 AKAP3 AKAP4 AKIRIN1 AKR1C1 AKR1E2 AKT1 ALDH18A1 ALDH2 ALDH7A1 ALDH9A1 ALKBH7 ALMS1 AMDHD1 AMHR2 AMIGO2 AMY2B ANAPC10 ANGPTL6 ANKEF1 ANKHD1 ANKMY1 ANKRD2 ANKRD20A1 ANKRD26 ANKRD7 ANO6 ANOS1 ANP32A ANTXR2 AP1M1 AP1S2 AP2A2 AP4S1 APBA2 APH1B APOBEC2 APOBEC3C APOBEC3F APOE APOL4 APOM APPL1 AQP3 AQP7 ARAF ARAP1 AREG ARFGEF3 ARHGAP11A ARHGAP15 ARHGAP33 ARHGAP35 ARHGAP9 ARHGEF18 ARHGEF3 ARHGEF6 ARID2 ARID3A ARIH1 ARIH2 ARK2N ARL11 ARL3 ARL5B ARMCX1 ARMCX2 ARMCX3 ARMCX6 ARMH4 ART3 ART5 ARV1 AS3MT ASB1 ASB13 ASF1A ASF1B ASIC3 ASMTL ASPM ASRGL1 ASS1 ASXL1 ATAD2 ATE1 ATF2 ATG13 ATG16L2 ATG2B ATG3 ATG4D ATL1 ATOH8 ATOSB ATP13A2 ATP2B4 ATP2C1 ATP5F1C ATP5IF1 ATP6V1A ATP8B4 ATRN ATRX AURKAIP1 AURKB AURKC AVL9 AZU1 B3GAT3 B3GNT4 B9D1 BACE1 BAG2 BAG3 BAG6 BAIAP2L1 BANP BBS9 BCAP29 BCAR1 BCAR3 BCKDHA BCL2L13 BCL2L14 BCL3 BCR BDKRB1 BDNF BEX4 BHLHE40 BHMT2 BICDL1 BIRC5 BIRC6 BLM BMP1 BMP2K BMP7 BNIP2 BOK BOLL BRAP BRCA1 BRD1 BRD9 BRDT BRIP1 BSDC1 BSPRY BTBD6 BTG4 BTN3A3 C10orf88 C10orf95 C17orf58 C1GALT1 C1QTNF3 C1S C1orf105 C1orf50 C20orf141 C21orf91 C6 C6orf89 C8G C8orf33 C9orf40 C9orf72 CAB39L CABIN1 CABYR CACNA1H CACYBP CALD1 CALHM2 CALU CAMK1 CAMP CAPN2 CAPN3 CAPN5 CAPRIN1 CAPS2 CAPZA2 CAPZA3 CARF CASP4 CATSPERG CAVIN3 CBR4 CBX2 CBX3 CBX4 CCDC136 CCDC15 CCDC170 CCDC177 CCDC181 CCDC28B CCDC43 CCDC68 CCDC7 CCDC88A CCDC9 CCDC90B CCHCR1 CCIN CCL17 CCL27 CCNA1 CCNA2 CCNB1 CCNB2 CCNB3 CCNG1 CCNH CCNL1 CCS CCT3 CCT5 CCT8L2 CD109 CD164 CD1C CD302 CD34 CD81 CD99 CD99L2 CDC14A CDC25C CDC40 CDC42 CDC42BPB CDC42EP4 CDC6 CDCA3 CDCA4 CDH3 CDIN1 CDK10 CDK6 CDKL2 CDKN3 CDR2 CDR2L CDV3 CEBPG CELSR2 CENPA CENPE CENPF CENPH CENPK CENPM CENPN CENPU CEP19 CEP41 CEP43 CEP55 CEP57 CEP63 CEP70 CEP78 CEP85 CEP85L CEP97 CERS2 CERS4 CFAP263 CFAP298 CFAP43 CFAP45 CFAP68 CFAP91 CFAP97 CFL1 CGGBP1 CGN CGNL1 CHAC2 CHAF1A CHAMP1 CHEK2 CHFR CHI3L1 CHKB CHN1 CHPT1 CHRDL2 CHRM3 CHST12 CIAPIN1 CILK1 CILP CIRBP CISD1 CIT CKAP2 CKLF CKS2 CLBA1 CLCN4 CLEC2B CLEC7A CLGN CLIP3 CLIP4 CLK2 CLN3 CLN8 CLPB CLPTM1 CLXN CMC2 CMSS1 CMTM1 CMTM2 CMTM6 CMTR1 CMYA5 CNDP2 CNIH1 CNN1 CNNM1 CNNM3 CNOT10 CNOT8 CNP COA8 COBL COCH COG8 COL17A1 COL1A2 COL27A1 COL6A3 COL9A3 COMMD1 COMMD10 COMMD4 COP1 COPB2 COPRS COPS3 COPS7A COPZ1 COQ2 COQ5 COQ7 CORO2A CORT COX15 COX17 COX5A COX7A2 COXFA4L3 CPA3 CPA5 CPD CPEB1 CPLANE2 CPNE3 CPQ CPSF6 CRABP1 CREB3 CREB3L1 CRELD2 CREM CRISP2 CRK CRTC3 CRY1 CRYAB CSAG2 CSDC2 CSH1 CSK CSMD1 CSNK1G2 CSNK2A2 CSNK2B CSRP2 CST8 CTBS CTDSP1 CTDSP2 CTSA CTSC CTSD CTSK CTSV CTTN CUL4B CUTC CUX1 CWC25 CWC27 CX3CR1 CXCL16 CYB561A3 CYB5R1 CYLC1 CYLC2 CYP19A1 CYP3A43 CYP46A1 CYRIB DAAM1 DAAM2 DAG1 DAP3 DAPK1 DAZ2 DAZAP1 DAZL DBI DCAF1 DCAF10 DCBLD2 DCTD DDA1 DDHD1 DDHD2 DDOST DDR1 DDX10 DDX20 DDX25 DDX4 DDX43 DDX47 DDX49 DDX56 DELE1 DENND2B DENND4C DEPDC1B DEPDC5 DERL2 DESI1 DESI2 DET1 DGCR6L DGKD DGLUCY DHRSX DHTKD1 DHX30 DHX33 DIS3 DISP1 DLL3 DLST DMPK DNAAF11 DNAH17 DNAH3 DNAH8 DNAI2 DNAI4 DNAJA1 DNAJA4 DNAJB11 DNAJC12 DNAJC19 DNAJC24 DNAJC28 DNAJC5 DNAJC5B DNALI1 DOCK6 DPEP3 DPM2 DPP3 DPP6 DPY19L1 DPY19L3 DR1 DRC2 DROSHA DTL DTX2 DUSP16 DUSP18 DUSP5 DVL3 DYNC1LI1 DYNC2H1 DYNC2I2 DYNLRB2 DYNLT3 DZIP1 EBAG9 EBPL ECE2 ECH1 ECRG4 ECT2 EDIL3 EEF1D EEFSEC EFCAB11 EFCAB14 EFEMP2 EFHC1 EFNB1 EFS EGF EGLN1 EGR4 EHBP1 EHD1 EHHADH EIF2B4 EIF3C EIF3D EIF3J EIF4A1 EIF4B EIF4E EIF4EBP1 EIF5A2 ELAVL1 ELAVL2 ELAVL3 ELAVL4 ELF1 ELK1 ELK4 ELL ELL2 ELL3 ELOB ELOC ELOVL1 ELOVL5 EMC3 EMC6 EML4 EMP3 ENDOG ENO3 ENSA ENTPD6 EP400 EPB41L2 EPHA4 EPHB1 EPHX1 EPOR ERH ERLIN1 ERLIN2 ERO1B ERVH48-1 ESPL1 ESPN ESS2 ESYT1 ETFA ETS2 EVI5L EXOC2 EXOG EXOSC1 EXOSC3 EXOSC8 EXOSC9 F10 F8A1 FABP5 FADS1 FAH FAM110B FAM114A2 FAM174A FAM181A FAM186B FAM193A FAM204A FAM216A FAM222B FAM234B FARP2 FAT2 FAXC FAXDC2 FBN2 FBRS FBXO2 FBXO21 FBXO25 FBXO31 FBXO42 FBXW4 FCAMR FCER1G FEM1B FERRY3 FEZ2 FGD5 FGF12 FGFR2 FGL1 FHL5 FIRRM FKBP1A FKBP6 FLAD1 FLII FLNA FMO1 FMO4 FOLR2 FOXC2 FOXD1 FOXM1 FOXN3 FOXO3 FRK FRMD6 FRS3 FSCN1 FSCN3 FSD1 FSD1L FUNDC2 FUT4 FXR1 FXYD6 FYN FZR1 G3BP1 G3BP2 GABBR1 GABPB2 GAD2 GADD45G GAL GALNT12 GALNT18 GAMT GANAB GAPDH GAPVD1 GAS6 GAS7 GATA4 GATB GBF1 GBP2 GBX1 GDA GDF9 GDPD1 GEMIN6 GEMIN7 GFER GFPT1 GFPT2 GFRA2 GGA1 GGA3 GGCX GGPS1 GID4 GIGYF2 GINS2 GJC1 GK GK2 GKAP1 GLB1L GLCE GLDC GLE1 GLMP GLRX2 GLRX3 GLS2 GLT8D1 GLUD1 GMNN GMPPA GMPR GNA12 GNAQ GNAT1 GNB2 GNB4 GNB5 GNG10 GNG2 GNG7 GNPAT GOLGA1 GOLGA6A GON4L GOT2 GPATCH2 GPC1 GPC4 GPC6 GPHN GPN1 GPN3 GPNMB GPR107 GPR160 GPR34 GPRC5B GPX3 GPX4 GRAMD1C GRAMD2B GRB14 GRB2 GRHL3 GRHPR GRIPAP1 GRK4 GRM4 GRN GSE1 GSG1 GSK3B GSKIP GSN GSS GSTM4 GSTP1 GTF2A2 GTF2IRD1 GTF3C4 GTPBP3 GTSE1 GUCA1A GYG1 H2AB3 H2AP H2AZ1 H2AZ2 H2BC11 H3-3B HABP4 HADHB HAPSTR1 HAUS5 HAUS6 HBS1L HBZ HCFC2 HDAC8 HDDC2 HEATR1 HECTD3 HELZ HEPH HEXB HEXIM1 HEY2 HGFAC HGS HGSNAT HHAT HHLA2 HINFP HINT3 HIPK3 HK2 HLA-DPB1 HM13 HMGA2 HMGCL HMGN3 HMGN4 HMMR HMOX2 HNF1B HNMT HOMEZ HOOK1 HOXA10 HOXC6 HOXD8 HP HP1BP3 HS3ST1 HSD11B2 HSD17B10 HSD17B12 HSD3B2 HSF1 HSF2BP HSFY2 HSPA14 HSPA1L HSPA2 HSPA4 HSPA4L HSPB9 HTT HUWE1 HYAL2 HYAL3 HYCC1 HYLS1 ICAM2 IDE IDNK IFITM3 IFNGR2 IFT122 IFT172 IFT22 IFT25 IFT57 IFT80 IFT81 IFT88 IGF1 IGFBP5 IGFBP7 IGHMBP2 IGSF10 IL13 IL13RA2 IL15RA IL18 IL23A IL32 IL5 IL6R ILF2 ILK ILRUN IMMP1L INA ING4 INIP INO80C INPP1 INPP5B INPP5E INTS8 IPO4 IPO5 IPO8 IQCH IQGAP1 IQSEC1 IRGC ISG20L2 ISL1 ITCH ITFG2 ITGA6 ITPR3 IZUMO4 JADE1 JPH3 JPT1 KARS1 KATNAL1 KATNAL2 KATNIP KBTBD4 KCMF1 KCNJ3 KCNK1 KCNK13 KCNK4 KCNN2 KCNS3 KCTD17 KCTD5 KDELR2 KDM2B KDM4A KDM4D KDM6A KDSR KEL KHDC1 KHDC4 KHDRBS3 KIAA0586 KIAA0753 KIAA0930 KIAA1217 KIDINS220 KIF11 KIF13A KIF15 KIF18A KIF24 KIF27 KIF2A KIF2C KIF3A KIF3B KIF9 KLF4 KLF8 KLHDC8A KLHDC9 KLHL42 KLK13 KLK2 KMT5B KNL1 KNSTRN KNTC1 KPNA2 KPNA5 KPTN KREMEN1 KRT86 KYNU L2HGDH LACTB LACTB2 LAMA2 LAMA4 LAMC1 LAMC2 LAMC3 LAMP2 LAMP5 LANCL2 LARP1B LARP4B LARP6 LARS2 LCE3D LDHB LDHC LECT2 LEF1 LEMD3 LETM1 LGALSL LGMN LGR6 LIG1 LIG3 LIMS1 LIN7B LIPA LITAF LMBR1L LPAR2 LRIT1 LRP2BP LRPAP1 LRR1 LRRC17 LRRC23 LRRC27 LRRC37A LRRC37B LRRC4 LRRC49 LRRC51 LRRCC1 LRRN3 LSM5 LTC4S LUC7L2 LUM LUZP4 LY6G5C LYAR LYL1 LYPD5 LYPLA1 LYRM4 LYZL1 LYZL6 LZIC LZTFL1 MACF1 MAD2L1 MAEL MAFG MAGEA11 MAGEA12 MAGEA4 MAGEA8 MAGEB1 MAGEB2 MAGED1 MALSU1 MALT1 MAMDC4 MANBAL MANSC1 MAOB MAP1LC3B MAP2K4 MAP3K12 MAP3K15 MAP3K19 MAP3K2 MAP6 MAPK1IP1L MAPK7 MAPKAP1 MAPRE3 MAPT MBD2 MBTD1 MBTPS2 MC1R MCCC2 MCM10 MCM4 MCM5 MCM7 MCTP2 MCUR1 MDC1 MDH1B MEA1 MECOM MECR MED12 MED24 MED26 MED29 MEMO1 METAP1D METTL25B METTL4 METTL9 MFAP3 MFHAS1 MFN2 MFSD2A MGAT4B MGAT4C MICAL3 MID1 MKKS MKLN1 MKNK1 MKRN1 MKRN2 MLF1 MLLT6 MME MMRN1 MND1 MNS1 MOBP MON1A MORC2 MORN1 MORN3 MORN5 MOSPD1 MOV10 MOV10L1 MPC2 MPDU1 MPHOSPH9 MPP7 MPST MPZL1 MRE11 MRGBP MROH7 MRPL10 MRPL16 MRPL34 MRPL39 MRPL50 MRPL51 MRPS12 MRPS15 MRPS18B MRPS26 MRPS30 MRPS35 MRPS9 MS4A14 MSANTD3 MSH4 MSH5 MSMB MSRB3 MSTO1 MSX2 MT1X MTARC2 MTCH1 MTCH2 MTFR2 MTHFD1 MTHFD1L MTM1 MTMR12 MTMR4 MTMR9 MTRF1L MTUS1 MTX2 MVK MYG1 MYH7 MYL6 MYLK MYNN MYO18A MYO18B MYO7A MYOM1 MYOM3 N4BP2L2 NAA16 NAA35 NAALAD2 NAE1 NAGK NAIP NAP1L3 NAPA NAPB NAPG NARF NAV1 NCAPG2 NCAPH NCK2 NCOA1 NCOA5 NCOR1 NDC1 NDFIP1 NDFIP2 NDRG1 NDRG4 NDUFA12 NDUFB11 NDUFS2 NDUFS7 NDUFV3 NECAP2 NEDD1 NEGR1 NEK11 NEK2 NELFB NELFE NEMF NES NETO2 NEURL1 NFATC1 NFE2L1 NFIA NFKB1 NFKBIA NFKBIB NFX1 NFYA NFYB NHLRC2 NICN1 NINJ2 NIPAL2 NKAPL NKD1 NKIRAS1 NLGN3 NLRP4 NMB NME5 NME6 NME8 NMI NMU NOB1 NOL4 NOTCH2 NOVA1 NPHP1 NPY NR1H3 NR2C2 NRBP2 NREP NRIP3 NRN1 NSF NSG1 NSG2 NSMAF NSMCE1 NSMCE4A NSMF NT5C2 NTAN1 NUCB1 NUDC NUDT1 NUDT11 NUDT21 NUDT3 NUDT7 NUF2 NUFIP2 NUMA1 NUP155 NUP58 NUP62 NUTM1 NXT2 ODAD2 ODAD4 ODF1 ODF2 ODF2L OIP5 OLFML1 OLIG1 OMD OR11L1 OR4N4 OR8B12 ORMDL2 OSBP2 OSBPL10 OSBPL9 OSCP1 OXA1L OXCT1 P2RX4 P2RX7 P2RY13 P3H3 PA2G4 PACS2 PADI4 PAFAH1B1 PAFAH1B3 PAGE1 PAGE5 PALLD PAPOLA PAPOLB PARP1 PARP11 PARVA PAWR PBK PBX4 PCBP3 PCDHB5 PCGF5 PCM1 PCNA PCSK4 PCSK5 PCSK6 PCYT1B PDCD5 PDE11A PDE1A PDE4C PDE4DIP PDE6D PDGFD PDHA2 PDIA5 PDLIM5 PDSS1 PDSS2 PDXK PDZD8 PEG10 PEX11A PEX13 PEX5 PFDN4 PFKFB3 PFKFB4 PFKL PFN4 PGAM1 PGAM2 PGAP1 PGAP4 PGBD3 PGK1 PGM1 PGS1 PHAX PHB1 PHB2 PHF7 PHIP PHKG2 PHLDA1 PHLDB3 PHLPP2 PHTF1 PHYH PIGK PIGY PIK3R2 PIK3R3 PITPNA PITPNM1 PIWIL2 PJA1 PKD2L2 PKIG PLA2G12A PLAA PLCZ1 PLD3 PLEKHA3 PLEKHF2 PLEKHG1 PLEKHG3 PLEKHG4 PLEKHH1 PLEKHO1 PLEKHO2 PLIN1 PLIN2 PLK2 PLK3 PLK4 PLLP PLOD1 PLP1 PLP2 PLXDC2 PLXNA1 PLXNB2 PLXNC1 PMP22 PNKP PNMA1 PNPO PODN PODXL POGK POLD3 POLE2 POLG2 POLH POLR2B POLR2D POLR3C POLRMT POMT1 POP4 POPDC1 PORCN POU4F2 POU6F2 PPARG PPFIA1 PPL PPM1E PPM1G PPME1 PPP1CA PPP1CC PPP1R2 PPP1R2C PPP1R7 PPP2R1A PPP2R3C PPP3CA PPP3R2 PPP6C PPT2 PRC1 PRDM13 PRDX2 PREP PRKAA1 PRKAG2 PRKAR1A PRKAR2A PRKD1 PRKD2 PRKX PRMT5 PROK1 PROK2 PRORP PROS1 PROX1 PRPF19 PRPF40A PRPH PRPS1 PRPS1L1 PRPS2 PRPSAP2 PRR15L PRR29 PRRT1 PRSS21 PRSS50 PRSS55 PRXL2A PSAP PSEN1 PSEN2 PSMA7 PSMA8 PSMB7 PSMB8 PSMC3IP PSMC5 PSMD1 PSMD6 PSME1 PSMF1 PSMG1 PSTK PTBP1 PTGES PTGR3 PTOV1 PTP4A1 PTPDC1 PTPN18 PTPN5 PTPRE PTPRN2 PVALB PXDNL PYCR1 PYGM PYROXD2 QKI QTRT1 R3HDM4 RAB28 RAB31 RAB34 RAB3IP RAB8B RAB9A RABGAP1 RAC1 RACGAP1 RACK1 RAD1 RAD51 RAD54L RAET1E RALA RALGPS1 RAMAC RAN RANBP17 RANBP3 RANBP9 RANGAP1 RANGRF RAP1A RAP2C RAPGEF3 RAPGEFL1 RAPH1 RARRES2 RASAL1 RASGEF1C RB1CC1 RBBP6 RBKS RBL2 RBM33 RBM5 RBMXL2 RBP1 RBPJ RCCD1 RCOR1 RDH11 REEP3 REEP6 RER1 RETREG2 RFC4 RFC5 RFT1 RFX4 RFX7 RGCC RGMA RGS20 RGS22 RGS3 RGS7 RHBDF1 RHCE RHOBTB1 RHOBTB2 RIBC2 RIC8A RIMS1 RIN1 RIN3 RIOK1 RIPK2 RLF RMI1 RNASE4 RNASEL RNF13 RNF135 RNF141 RNF183 RNF216 RNF7 RNLS ROBO2 ROPN1 ROPN1L ROS1 RPA1 RPL21 RPL22 RPL3 RPL39L RPL3L RPL7A RPP21 RPP38 RPS16 RPS4Y1 RPS6KA3 RRAGD RRBP1 RREB1 RRP15 RSPH3 RSPH6A RSU1 RTP4 RUFY3 RUNX1T1 RUSC1 RUSC2 RUVBL1 RUVBL2 S100P SAGE1 SAMD9L SAP18 SAP30 SAP30L SAR1A SAR1B SATB1 SAYSD1 SBNO1 SC5D SCAMP5 SCAPER SCCPDH SCD SCIN SCLY SDC4 SDF2L1 SEC31A SEC61A2 SEC62 SECISBP2 SELENBP1 SEMA4B SEMA4D SEMA6A SENP5 SERF1A SERPINA11 SERPINA6 SERPINB1 SERPINB5 SERPING1 SETD7 SETMAR SETX SFMBT1 SFRP4 SFT2D2 SGCE SGO2 SGPL1 SGSH SH2D3A SH3BGRL SH3BGRL2 SH3BP4 SH3BP5 SH3GL3 SH3PXD2A SH3TC1 SHB SHCBP1 SHMT2 SI SIAH2 SIKE1 SIM1 SIN3B SINHCAF SIPA1L1 SKIC3 SKIC8 SLC12A2 SLC12A6 SLC12A7 SLC15A2 SLC16A10 SLC1A3 SLC1A4 SLC20A2 SLC22A4 SLC25A10 SLC25A11 SLC25A12 SLC25A15 SLC25A31 SLC25A51 SLC2A3 SLC2A5 SLC30A3 SLC30A4 SLC30A5 SLC30A7 SLC36A4 SLC39A10 SLC39A13 SLC40A1 SLC41A1 SLC41A3 SLC4A11 SLC4A1AP SLC50A1 SLC51A SLC6A16 SLC75A1 SLC7A2 SLC7A4 SLC7A7 SLC7A8 SLC8A2 SLC8B1 SLIRP SLMAP SMARCA4 SMARCD3 SMC2 SMC3 SMC5 SMOX SMPDL3A SMYD4 SNAP23 SNAP29 SNAPC4 SNAPC5 SND1 SNTB2 SNU13 SNW1 SNX1 SNX12 SNX16 SNX19 SNX7 SOCS7 SOD2 SOFU1 SON SORT1 SOX11 SOX30 SOX5 SP1 SP100 SPA17 SPACA9 SPAG1 SPAG4 SPAG5 SPAG6 SPANXB1 SPATA13 SPATA2 SPATA6L SPATA9 SPATS2 SPC25 SPCS1 SPCS3 SPEF1 SPG7 SPIN1 SPINK2 SPOCK1 SPPL2B SPPL3 SPRING1 SPRTN SPSB3 SQOR SQSTM1 SRC SRD5A2 SRI SRP14 SRPRA SRRT SRSF5 SS18 SSBP2 SSBP3 SSH1 SSNA1 SSR1 SSR4 SSX1 ST3GAL1 ST3GAL4 ST6GALNAC2 STAM STARD10 STAT4 STAT5B STAU2 STEAP1 STEAP4 STK10 STK11 STK24 STK31 STMN3 STRBP STRIP2 STRN4 STX12 STX2 STX6 STXBP6 STYXL1 SUCLG2 SUGT1 SULT4A1 SUMF1 SUN1 SUPT3H SUPT5H SURF2 SURF4 SUSD1 SUV39H2 SVIL SWT1 SYCP1 SYCP2 SYN1 SYNE2 SYNJ2BP SYPL1 SYT3 SYTL3 SYTL4 TACC3 TADA2A TAF1 TAF10 TAF11 TAF12 TAF1C TAF9 TAMM41 TAS2R1 TAX1BP3 TBC1D31 TBC1D9 TBL2 TBL3 TBP TBPL1 TCEAL3 TCEAL8 TCF15 TCF19 TCF3 TCF7 TCFL5 TCL1A TCP10L TCP11 TDP1 TDRD3 TDRD7 TDRD9 TECPR2 TEKT1 TEKT2 TERT TESMIN TEX14 TFE3 TFR2 TGFBI TGFBR1 THAP4 THEMIS2 THOC1 THOC3 THOP1 THRAP3 THSD1 THTPA THUMPD3 TIAM2 TICAM1 TINCR TK1 TKFC TKTL1 TLE3 TLE4 TLE5 TLE6 TM4SF1 TM4SF19 TM9SF1 TMBIM1 TMCO4 TMED1 TMEM107 TMEM116 TMEM131L TMEM147 TMEM181 TMEM190 TMEM38B TMEM41B TMEM50B TMEM59 TMEM68 TMF1 TMPO TMPRSS15 TNFAIP1 TNFAIP3 TNFAIP6 TNFRSF10B TNFRSF14 TNFRSF1B TNFSF9 TNKS TNNI3 TNNT1 TNP1 TOE1 TOP1MT TOP2A TOPORS TOR1AIP1 TOR1B TOX2 TOX4 TP53 TP53RK TP53TG3 TP53TG5 TPD52L2 TPGS2 TPH1 TPP1 TPP2 TPST1 TPST2 TPTE2 TRAF3IP2 TRAF4 TRAIP TRAK1 TRAPPC1 TRAPPC12 TRAPPC2 TRAPPC6B TREX1 TRIM17 TRIM22 TRIM25 TRIM35 TRIM36 TRIM39 TRIM48 TRIM55 TRIM6 TRIP13 TRIP6 TRMT1L TRPT1 TRUB1 TSBP1 TSGA10 TSHZ2 TSKS TSNAXIP1 TSPAN17 TSPAN8 TSSK2 TTBK2 TTC12 TTC17 TTC21A TTC8 TTK TTN TUBB TUBE1 TULP2 TUSC1 TUSC3 TWNK TXN2 TXNDC5 TXNL4B TYMS TYR UBA1 UBE2C UBE2G1 UBE2H UBE2K UBE2L3 UBE2O UBE2R2 UBE2S UBE2T UBIAD1 UBR5 UBTD1 UBXN10 UCKL1 UGT8 UHMK1 UIMC1 ULK2 ULK4 UROD USH1C USP10 USP13 USP15 USP2 USP7 USP9Y UTP11 UTP6 UXT VASH1 VCF2 VCL VCPIP1 VCY VDAC1 VEGFB VGLL4 VMA12 VNN2 VPS25 VPS26C VPS33A VPS35 VPS39 VRK1 VRK3 VTI1B WASHC3 WBP1L WBP2 WDFY3 WDR13 WDR19 WDR48 WDR5 WDR5B WDR82 WDR83 WEE1 WLS WNT5B WNT7A XAGE2 XKR8 XPO7 XPR1 YBEY YBX1 YBX2 YEATS4 YIPF2 YIPF3 YIPF6 YPEL1 YRDC YWHAH ZBTB22 ZBTB44 ZBTB48 ZC2HC1A ZC3H8 ZCCHC10 ZCCHC14 ZCCHC24 ZCCHC7 ZCWPW1 ZDHHC3 ZFAND2A ZFAND4 ZFP2 ZFR2 ZFYVE21 ZFYVE26 ZIC2 ZKSCAN1 ZMYM3 ZMYND10 ZMYND12 ZMYND15 ZMYND19 ZNF155 ZNF160 ZNF189 ZNF200 ZNF219 ZNF232 ZNF236 ZNF256 ZNF266 ZNF282 ZNF318 ZNF35 ZNF385D ZNF395 ZNF398 ZNF404 ZNF473 ZNF541 ZNF580 ZNF589 ZNF592 ZNF607 ZNF608 ZNF622 ZNF641 ZNF682 ZNF688 ZNF689 ZNF69 ZNF695 ZNF706 ZNF79 ZNF93 ZNHIT1 ZPBP ZPR1 ZRANB2 ZSCAN29 ZSCAN5A ZSWIM5 ZWINT ZZEF1

Column: 439_2010_865_MOESM1_ESM.xls-HYS_vs_GSG-Abb
Genes (33): ACACB ADAM2 ADCY1 ADGRV1 ANTXR2 ATG2B CCT8L2 CEP55 CLGN CRK DAZ2 DHX33 EIF4E FBN2 GDF9 GNB4 HOXA10 HSF1 IFT88 NME8 NSG2 ODAD2 PDHA2 PROK2 RFX4 SLC1A4 TAS2R1 TCP10L TERT TSGA10 TSSK2 TUBE1 WNT7A

Column: 439_2010_865_MOESM1_ESM.xls-MA_vs_GSG-Abb
Genes (240): ACTL6A ACTR5 ACVR2B ADCY1 ADGRV1 AHI1 ANGPTL6 ANKRD2 ANKRD7 AP1M1 APOE ARHGAP11A ART3 ASB1 ASRGL1 ATE1 ATG4D ATP2B4 B9D1 BAG6 BDKRB1 BIRC5 BTG4 C20orf141 C8G C9orf40 CATSPERG CCDC43 CCNG1 CCT3 CD302 CDC42 CDC42BPB CEBPG CENPE CENPK CENPM CENPU CEP43 CEP55 CEP78 CEP85 CFAP91 CGGBP1 CHN1 CIAPIN1 CKAP2 CKS2 CLBA1 CLIP4 COBL COL27A1 COL6A3 CYP19A1 DAZ2 DDX4 DDX43 DEPDC1B DGKD DTL DUSP5 DYNC2I2 ELAVL2 EML4 ERVH48-1 EXOC2 EXOSC9 FAXDC2 FCER1G FGF12 FKBP6 FOLR2 FSD1 FXYD6 GBX1 GDF9 GFER GJC1 GLE1 GMNN GOLGA1 GRK4 GTF2IRD1 HAUS5 HNMT HSD17B12 HSD3B2 HSPA14 HSPA2 HYCC1 HYLS1 IFT172 IFT81 IFT88 IGF1 IL23A IMMP1L INTS8 IPO4 IQCH ISL1 ITFG2 JPH3 KBTBD4 KCMF1 KCTD17 KEL KHDRBS3 KIF24 KIF27 KIF2A KIF2C KNL1 LAMA4 LDHC LEF1 LRRC27 LRRC49 LZIC LZTFL1 MALT1 MAP6 MC1R MCM7 MND1 MOV10L1 MRGBP MSMB MTCH2 MTFR2 MTX2 NAA35 NCAPG2 NDC1 NEK2 NFATC1 NLRP4 NMU NOVA1 NPHP1 NR1H3 NRIP3 NUDT1 NUDT3 NUF2 NUP58 NUP62 OMD PAFAH1B3 PCBP3 PCNA PCSK4 PFKL PHF7 PHKG2 PHLPP2 PITPNA PIWIL2 PLEKHG4 PLIN1 PLK2 PLP1 PODN POLD3 POLG2 POLRMT POMT1 PPM1G PRC1 PRKAR1A PRSS21 PSMA8 PSMC3IP PTBP1 PTPN5 PVALB PYCR1 RAB3IP RACGAP1 RAD51 RAD54L RALGPS1 RANGRF RBMXL2 RCOR1 RFC4 RIBC2 RIN3 ROPN1 SCAPER SEC61A2 SETX SGO2 SH2D3A SH3BGRL SHCBP1 SLC12A6 SLC7A7 SMARCA4 SMC2 SPC25 SPEF1 SPOCK1 STEAP4 STK31 STRBP SYCP1 SYCP2 SYT3 TCF3 TCF7 TCFL5 TESMIN TEX14 THOC1 TM4SF19 TMEM107 TOE1 TP53TG3 TPGS2 TPP1 TPP2 TRAIP TRIM39 TRIM6 TRMT1L TSGA10 TSNAXIP1 TTK TYMS UBIAD1 UBR5 USP2 VRK1 WEE1 YBX2 YIPF2 ZCCHC14 ZFR2 ZNF318

Column: 439_2010_865_MOESM1_ESM.xls-HYS_wo_GSG-Abb
Genes (172): AASDHPPT ABCB10 ACP5 ADAM11 ADD2 ADNP ADRB2 AGFG1 AGO4 ARL14 ASCL1 ATAD5 ATP1A1 BARD1 BRPF3 C3 CA12 CACYBP CALB2 CAPN15 CCNT1 CD180 CD59 CD5L CD70 CHI3L2 CHRM1 CHRNA7 CLCA2 CLDN9 CNTNAP2 COG6 COX7A2L CPS1 CRLF1 CRNN CRYBB3 CTSE DDAH1 DHX35 DLGAP4 DMBT1 DOK3 DRG2 DSC1 DUSP6 EGFR EIF2S3 ELL ERBB4 EVI2A EWSR1 EXO5 F2RL2 FABP5 FGF14 FHL3 FKBP10 FNDC3B GABRA2 GALNT9 GDI1 GFRA1 GJB6 GLB1L GNA11 GP2 GPR174 GRHL1 H3C6 H4C13 HACE1 HCFC1 HDAC3 HECW2 HR IL1RAP INPP5A INPP5D INTS10 IPCEF1 ISLR ITSN1 KCNE4 KDM3B KRT23 LGR4 LSR MARCKS MB MBNL2 MNT MRTFB MS4A7 MTPAP MYBPH MYO15B MYO9B NBEA NEK7 NIPAL3 NRP1 NUP43 NUP50 OCLN PALM2AKAP2 PDCD1LG2 PDZRN3 PEX5L PIR PKD2 PLA2G2A PLEK2 PML PNLIPRP3 PNMA6A PNN POP4 PPM1D PRG4 PROCR PRR11 PRRT3 PSPH PTGR1 PTK6 PXDN RASGEF1B RBM4 RGL3 RIPOR2 RNF125 RPL27A SEPHS1 SET SETD3 SLC17A6 SLC22A13 SLC22A6 SLC23A2 SLC27A6 SLC2A11 SLC2A2 SLC4A7 SMARCA4 SNRPN SPTLC2 SSTR2 SUCNR1 SULT1B1 SUPV3L1 SYN1 SYNM SZRD1 TAF1A TAF4 TFDP2 TNNI1 TOR1AIP2 TRIM54 TRPM1 TSPAN32 TTC28 TTLL1 UGT1A6 USP27X VEGFD VTN WDSUB1 ZFYVE28 ZNF175 ZNF750

Column: 439_2010_865_MOESM1_ESM.xls-MA_wo_GSG-Abb
Genes (220): ADD3 ADPRHL1 AEBP1 AGER AICDA AIFM3 ALOX5AP ALPP ANKRD27 ANKRD30A ARHGAP30 ARHGEF16 ARHGEF26 ASAP1 ASCC3 ATE1 ATMIN ATP6V1C2 BAG4 BARX1 BPTF BRAT1 BTRC C7 CACNB3 CBFB CD14 CDC20 CDC7 CEACAM5 CELF1 CHRAC1 CHURC1 CLDN10 CNTNAP2 COL14A1 COPG2 COPZ2 CTRB1 DISC1 DNAJB11 DTNB EAF1 EIF3K EMSY EMX1 ENTREP3 EPAS1 EYA4 FADS2 FANCA FANCD2 FANCE FOXF1 FRA10AC1 FUS GALR1 GAPDHS GART GNMT GPR101 GPR35 GRHL1 GRIN3A GRIPAP1 GTF2IRD1 GTSF1 HACD3 HAO2 HEG1 HEXA HLA-DRA HOOK1 HTR7 IFI27L1 IFNB1 IGSF1 IL1RAPL1 IL27RA ING3 ING5 IRAG1 IVD JDP2 KCNF1 KCNH6 KCNJ16 KDM2A KDM4B KIF20B KIF26A KLF5 KLHL14 KLRC3 KRR1 KRT18 LAG3 LAMA5 LAX1 LETM1 LIAS LSM4 MAGEA1 MANBA MAU2 MCU MESP1 MGME1 MIDN MORC1 MRC1 MYL4 MYO15A NAA35 NDE1 NEDD4L NFS1 NLRP1 NOC4L NPHP4 NRIP3 NRP2 NT5C3B NUDCD3 OGFOD2 OGN OTULIN OXT PACSIN1 PARD6G PARPBP PCDHB16 PDGFRA PDPK1 PHC3 PICALM PIGO PIK3CD PKD2 PLA2G15 PLAGL1 PLCXD2 PLPPR5 PMAIP1 POFUT2 POLA2 PRRT3 PTN PTPRD RAB14 RAB6B RALGAPA1 RCOR3 REG3G RFPL2 RFWD3 RPGRIP1 RSBN1 RTL6 RTN4IP1 SAFB2 SBNO1 SENP3 SFPQ SFTPB SFTPC SH2D4A SIX1 SKAP1 SLAMF8 SLC27A5 SLC4A8 SLF1 SNX14 SPO11 SPOPL SRGAP1 SSH2 STK17B SUGP2 SUZ12 SYNGR4 SYNPO2L TAF1A TAS2R4 TBC1D32 THRSP TLN1 TLR7 TMEFF1 TMEM266 TMEM54 TMEM63A TRA2A TTC14 TTC27 TTLL2 TXNRD3 UBN1 UGGT1 URI1 USP33 UTS2R WDR76 ZBTB7A ZC3H7B ZC4H2 ZDHHC13 ZNF157 ZNF17 ZNF18 ZNF276 ZNF281 ZNF333 ZNF415 ZNF544 ZNF624 ZNF8 ZNRF2 ZSCAN12

Column: 439_2010_865_MOESM1_ESM.xls-HYS_AZFc_vs_MA_AZFc-Abb
Genes (7): GART KCNF1 KIF26A LAX1 SYNPO2L TBC1D32 UTS2R
